Paper: PMC3048384
Source: Rummagene, which extracts columns of genes from supplementary tables. Genes are given as human symbols even where the study used another organism, and not in the table's order.

Column: pcbi.1001095.s002.xls-target_genes_annotated_txt-Table_S1_List_of_selected_target_genes_Red_labels_indicate_up-regulation_and_green_labels_genes_are_down-regulated_-
Caption: allowing 3 outliers, we selected 74 target genes as presented in Fig. 2 (see **Table S1**)  List of selected target genes.(0.03 MB XLS)  Click here for additional data file
Genes (74): ANKRD26, CFI, PLSCR1, MDK, SYNGR1, MMP2, F2R, CDK4, MCM3, MSN, GBE1, DOCK9, LPL, PCNA, CD163, RBBP8, SHMT2, TPRKB, ABCA1, TP53I3, MAP1A, SSTR1, FLNA, BTG1, PRRX1, ETS1, LAMC1, UBE2C, GNS, FN1, HTR2A, SHC1, STXBP1, BCAT1, PLAU, HEXB, ATP6V1G2, GOT1, NELL1, TRIM22, PEG3, TGFB2, TCF3, CHEK1, PTX3, GBP1, CXCR4, WEE1, CNIH4, IGFBP3, STMN1, EGFR, SMC4, ANXA2, ANK3, CDKN2D, APLP1, GABRA4, HMGB2, TP53, TNFRSF10B, IGFBP2, ARHGDIG, VAMP2, GRK3, PPP2R2C, ASIC2, CTSK, RAB3A, TSPAN6, SNAP91, YBX3, CDK2, SNRPG
